Paper: PMC13533735
Gene lists read by software from the paper's tables and supplementary files (Rummagene). Names were converted to human gene symbols, whatever the organism studied; row order is not kept.

Column: Table_4.XLSX-LP_vs_MP-Unnamed_1
Genes (358): MYCBPAP EMC9 HTR4 GAS1 VASH1 AGMAT CLEC4D CLEC11A NAA38 VEGFC L3MBTL2 TBPL1 LANCL3 PRKCA CLDN1 ZNF524 LASP1 CRELD1 MAP1S CHKB CC2D1B FNDC10 SEMA6C SLC28A3 INSYN1 ADGRE1 ZHX3 JRK EVI2B RASSF5 CRLF1 USP44 CLCN7 PEX16 KPTN YPEL3 ULK4 OLFML2B CD48 COL15A1 IGFBP6 GALNS BBLN PPP1R3D ABCA10 MTUS2 SLC26A11 SLX9 KCNJ11 SLC35F6 NAIF1 COL11A1 BHLHE40 SLC22A23 OTULINL MRPS34 IYD DHRS3 JPH2 SLC7A10 IP6K2 KIF20A ADGB ID3 SPRY4 OSR1 LENG9 SLC25A25 DUS1L KCNC1 PLOD3 USP42 MORN4 CIAO3 ADGRE3 NUDCD3 TECRL POLR2E XYLT2 CLN5 NEURL2 CD82 ARHGEF15 SERPINE1 NDUFAF8 RARG ERFE STAT4 EMILIN1 KATNB1 PYGO2 CXXC5 ELN NID1 STAB1 UBE2K KLHL34 MAN2A2 IRS1 MCRS1 LMF1 ADAMTS12 TRIM65 STAC2 PPM1J PARP9 LYNX1 CD4 MRPL2 HAGH MACROD1 NME3 WDR31 C19orf53 PEAR1 SLC35C1 DZIP1L ZNF628 ZNF503 MMP2 GNAO1 CCDC8 DIPK1C VSTM2L MRI1 ATP2B2 CNPY4 ATG101 DCX MYLK4 DPP7 EVC TMED1 FOXO1 SOD3 RAB8B RCAN1 ADAMTSL4 KIAA1755 TBC1D22A COL13A1 CABP1 CILP PLEKHB1 MRTO4 PGP QSOX2 CACNG1 CENPT SNX18 BMP1 NOS2 PLTP WTIP GLIS2 WRNIP1 KCTD15 GPAA1 ALDOA GPX3 SCAMP2 NTN4 PEDS1 TRIM8 LRWD1 UBE2W GNAI3 H1-4 MED29 NAGA ASTN1 NAV3 SLC71A2 HIF3A NXT2 MEDAG VAMP5 ENPP1 GRINA SCN4B ESF1 CMTM8 RABGGTA SLC6A17 COL21A1 RRP7A MGAT1 MTTP RRP1 KCNB1 ACSM5 ANGPTL4 CXXC1 ANGPTL7 TIPARP AMER1 PKHD1L1 CHPF2 GABPB2 LACC1 ZC3H18 P2RY1 SH3BP1 PPIC PDRG1 GDF11 ENO3 NOP53 HDGFL3 PCIF1 HEPACAM2 STXBP5 S100A12 PKHD1 MMP15 SPATA2L GLCE ZFP90 VIT ZNF484 C3orf38 HDAC7 RETREG3 VNN2 QTGAL FRAT2 CIT CAMLG GSTM3 PTGS1 TRPM3 KLB TSHZ1 IGFBP5 FBXW4 ANKAR COL6A2 CLPP SNX10 MEX3C RUNDC1 PTMS DNAJB14 GPX7 C1QC MRPL54 ADPRS SPP2 ACAD8 SNTA1 TP53I13 PLSCR3 KIRREL1 SBK2 OLFM1 TUSC1 LGR5 AQP3 TMEM106A SERPINF1 HSPBP1 LRRC75A KCNA6 MEX3B NSG1 IL12RB2 C1QTNF1 ST6GALNAC6 PROB1 DSEL WDR86 TRIM7 CPT1C LRIF1 SUN2 CFAP410 ADORA1 MMP23B SEMA4C HTR2A CABIN1 MCAT CERS1 MRM1 MELK ZNF599 MZB1 SEMA3A LHFPL6 GNL1 LEF1 CDKN2C GBGT1 DNAH5 TMEM115 MAP7 ABCC8 TESK1 SOX8 C1QA COL22A1 GRIA3 ANGPTL2 ABCC10 FKBP10 GADL1 SIX2 MOGAT1 CNP DNAH7 SLC25A33 TNFSF4 DLK1 MARCHF2 OBSL1 ARMH4 SOX7 CCDC69 KIFC1 C1QTNF3 SLC16A6 CASP3 CDKL5 PDE9A MAK16 PEF1 CHCHD1 FAM20C DHRS7B COL5A1 GPRC5B ASB13 MLLT11 PODN MPI BAHCC1 SPATA25 FAM124B ROGDI DIP2A SERTAD4 CHPF ORAI1 STX3 FANCE CTTNBP2NL APBA3 UNC93A PBXIP1 KRABD3 SLC37A1 SLAIN1 COMP MTBP FTCDNL1 ORMDL3 TNMD PDLIM7

Column: Table_4.XLSX-LP_vs_HP-Unnamed_1
Genes (246): ATP13A2 BTG2 RNPEP CATSPERB KLK10 OLFM1 IL10RA PRAG1 XYLT2 ALDH4A1 DIP2A ULK4 GTF3C3 NMRK2 SCN4B FOXO1 ABCC10 POMGNT1 CBX4 BMP1 ART3 PLXNA2 NME3 GPI UBALD2 GATAD1 CRAT TEX15 WDR75 CBX8 ASB12 CXXC1 CKAP4 LMF2 PSD3 CENPE E2F6 PTPRK PALM RRP7A PABPC1L TSEN54 ANGPTL4 ADA FBXW4 FAM53B KCNN1 ACAP3 PTGES2 MVP ROBO4 PIK3C2B OAF PLCH1 LAMA5 CDC34 CD93 NKRF ADGRL3 FOS PIGL PXDN BMX PPARGC1A NR6A1 MCHR1 PEX16 GPD1 FBP2 SDC4 ABI1 MEP1B ZFP62 SEC16B SOX7 PPM1J VSTM2L KIF4A COL15A1 MCAM KLB CYP2D6 EIF1AX CHPF2 ARID5A NRDE2 SFRP1 OLFML2B SCAMP5 TRIP13 KLHL29 SLC9A2 FBXL3 FKBP5 PODN QSOX2 NACC2 PKP1 IQCB1 L3MBTL2 ACAD8 CYP4V2 KCNH2 ZNF391 CRELD1 STX6 GLIS2 MAST3 GABPB2 TMEM88 ANGPTL2 SLX9 NIFK CASD1 PKM DNLZ PPOX LYNX1 TMEM175 DPP7 HACL2 GPSM1 ACVR1C ARID5B SPATA25 OSR1 ENPP1 CFAP410 ARF6 SLC27A1 GLCE HIC2 MOCS3 CDCA2 MYOG LRIF1 CLEC11A CHORDC1 TNFSF4 MYBBP1A CDH17 NSG1 SLC45A3 EXTL1 PRKD2 RUSC1 OTULINL LRRC75A S100A14 ADGRG1 SMIM26 ALDH2 CHLSN TLR2 CDH1 COL4A1 HECTD3 CBX2 SNAPC2 CD14 P2RY14 LASP1 TPI1 BRAT1 METRNL ARHGAP27 GAMT MAB21L1 CSTF3 TMEM106A PIGBOS1 BCKDHA TECPR2 EBF3 SOD3 PGK1 NKD2 CCDC69 RHOF DHRS7B PLEKHO1 NAV1 PIK3C2A FDXACB1 ELAPOR1 TCOF1 HSD3B7 CDKL1 CILP DTX2 PRIM1 DYRK1B ZNF527 AMD1 NLGN2 KCNN2 NAMPT TMC8 IGDCC4 ACADS SLC25A25 ARHGEF39 SLC7A10 SLIT1 NR4A1 GCNT1 TAF9 NCDN HR MYL3 SCN3B CANT1 SLCO2B1 TF PXN TADA1 CCN1 SRGAP3 DUSP29 LHCGR FBRS KLHL15 PYGO2 CC2D1B KLF10 TIPARP PEPD MTERF1 NR2F6 KIFC1 FAM13A SERPINH1 NLRC4 ENO1 COL4A2 SLC25A53 PHC2 PFDN5 STK3 PBLD AXL FAM124B SGSM3 ACSF3 PLOD3 KCNQ4

Column: Table_4.XLSX-MP_vs_HP-Unnamed_1
Genes (67): SLC45A3 COMTD1 SCN3B FRZB RPS6KA1 GABBR2 METTL21C TSSK4 PABPC1L NR4A1 HTR4 PLEKHO1 COMP S1PR3 SCAMP5 TBC1D10A CXCL10 SCN3A THPO S100A14 TLR2 FOSB MAF PIK3R5 KLF10 FGF7 GPX7 GXYLT2 ROGDI CENPQ IYD ANGPTL7 DPYSL3 RGS10 SLA TIMELESS FOS KCNN2 PFDN5 SLIT1 SLC15A1 IRF1 ZNF391 CD19 GTSE1 SLAIN1 ELAPOR1 TICRR HTR2A ENOPH1 MIS18BP1 SCN11A HYAL1 AQP3 MYO1F HSPB7 SPAG17 FTCDNL1 RGS1 COXFA4L2 IFNLR1 RGS4 ARRDC4 MILR1 MOCS3 DCX SOX10

Column: Table_6.XLSX-LP_vs_HP-Unnamed_6
Genes (590): FNDC3B SSBP2 ZCCHC10 TRPS1 PRKG1 ABHD3 SLC3A1 PALMD EAPP PIM3 GNB1 RAPGEF1 TMEM131 KCMF1 MPP3 SPNS3 EXOC4 NPTX1 MRTFA CIMIP5 GDAP1 PALLD AMT MDM2 CPEB2 TRMT44 SSH2 TCF4 MBNL1 SLC10A7 NUP54 PDE5A FKBP5 RNF220 AGL FBXO31 CNIH4 ESPNL ZNF227 HOMEZ CYB5R2 MVB12A CACNA2D1 C17orf58 IRF6 GFOD1 CYREN CDKN2D AP1M2 PPCDC INTS4 EXOSC7 EML4 ZFAND3 GJC3 NAPEPLD ZNF234 NEDD4L KCNQ5 LIG3 CAVIN1 BRCA2 IPO5 FAM78B EFHC1 USP15 MYO10 STAG1 ZBTB44 AHCYL2 NOS1 CGGBP1 RAPGEF6 CDK6 CA14 HDLBP UBN2 ATP9B CCDC28B SGCD DNM2 FRRS1 TUBD1 SLC27A1 NADK AKAP13 TEX29 MEGF10 RBMS3 RANBP9 ZNF12 IL25 UQCC2 MACROH2A1 PDHX CLDN25 MYSM1 GUCY2C AAGAB CMTM6 LMNB1 AKT3 GLCE CMTM5 NUP98 ADCY2 TARS2 APCDD1L NEDD4 FILIP1L FLOT1 RPRD2 BCL2L2 KDM4B LEO1 TCF12 CLTC COPS6 OTOS FAF2 VDAC1 OVCH2 NODAL CLTB TRUB2 RBFOX2 KRI1 FBXO33 RNF125 ZNF235 VMP1 CD99 ZW10 CRHR1 MAL2 INTS15 USP8 TRAF3IP3 ECM1 TTLL8 BSN PKP1 AMOT IGF1R PNN FANCD2OS NOS2 TRAPPC6B COBLL1 CERCAM DROSHA MRM3 IDH2 MPI CIART FBL MAML2 MLN ATAT1 TLN2 MMP23B ZNF316 COLGALT1 HSD11B1 IGFBP7 CDH13 SEMA5B USP28 ESYT2 RAB22A TRADD SMCO3 ILKAP ETV6 LRRTM2 MYH6 LMAN1L TMEM9 CFL2 STX18 PALD1 BBX ZAR1L MCM7 DAB2IP NAIF1 H6PD TP53I13 PRKCE NMRAL1 EFS PRPF3 NOL7 TGFBR1 HSPA4 CES4A LYPD5 USF3 GABPB1 LEMD2 RNF44 MARCHF3 CMSS1 C12orf60 ZNF592 UBE3C RPP25 PEX1 DCPS ARHGEF7 RNF212B MAPT RBAK TRIM11 COPS9 TMEM140 DNAH7 RBM48 SCAMP2 ALDH7A1 TMCC1 TACC1 H2AJ AP4M1 ZKSCAN1 ZNF830 CD244 ZBTB20 KSR2 DDX5 DHRS3 C5orf22 VASN FBXL13 NUP107 TCTA METTL6 UNC13A C6orf136 GEMIN2 TMEM221 PGLS REV3L SSMEM1 COL8A1 RASAL2 HDAC1 EMC2 TADA1 MRPS21 PTRH2 CDIP1 SCAMP5 GREB1L BACH2 WNT7B MRPS18B APIP SH3RF1 GBP2 MAPK6 FGF2 TMSB10 EPAS1 ITFG1 MATCAP1 SLC25A25 EBF1 HTR3A PLOD3 SMOC1 AADACL4 HDC MYBPH BCL11B SH3BP5 ANKRD13B MKLN1 FMOD SPPL2C BTBD16 APH1A SEL1L REELD1 WDR11 RHBDD1 OLR1 HTR3B TMEM209 RPTOR ITPR3 FIS1 NCAPG2 MBLAC1 ZNF404 TATDN2 MLYCD SLC49A4 ABCF1 C1orf54 ING2 FAM219B BRK1 NFE2L2 ZCCHC14 ECHDC1 SLC5A9 SOX6 BBLN PPM1B GRAMD2B USP50 COL15A1 CCT6B HDAC9 MEIS1 CNPY4 PPP1R10 ULK3 COQ4 CD44 RMDN1 PPP4R3A FAM13A EYA4 C3orf38 ST14 EMC3 SLC25A17 SMAD3 RTL1 CHD1 RGMB CDK14 PPM1L PER2 FBXL8 PPFIBP2 PRKCZ DAG1 KLRG2 MON2 ATP6V1E1 NOP16 ARL10 SLC44A2 DNAJA3 CLPS EDA2R LPP MCL1 MEF2C RNF121 GIT1 WDR91 N4BP2L1 ZNF654 CES3 PPP1R3E FHL1 SERPINC1 TMEM53 ZAP70 SPTSSA SLC28A1 MOGAT3 NRM ZNF236 ERFE C1orf74 PRKD1 UTP25 CNGB3 IMMP2L KCNN3 ILF3 B3GALT1 ATP6V0D2 ASCL5 CCDC82 ZNF45 NCALD ZNF710 ART1 RTN4 MIB2 GPM6B POLR2B PAQR8 CTBP2 CPNE3 PPARA LCK AGBL1 DCDC2B ADAMTSL4 GBX2 KLF12 ACOX3 LY9 ZC3HC1 CECR2 TMEM39B TMEM234 PBX1 TRIM17 PANK1 CHI3L1 AKAP6 SCNN1G C5orf15 CLPSL2 AFG2A ART3 PTGES2 IQCC NEK1 AMBRA1 PPP3CA SENP6 NICN1 RSF1 LUC7L2 PRRC1 PDZRN3 TNIK SGMS1 ITLN2 TXLNA KIRREL3 CEP95 SIRT5 ACBD5 DLG2 AAMDC SEPTIN2 CIB1 TMEM135 FAM167B NUDT6 RBFOX1 SPNS2 STAT3 PREPL TRAPPC11 FOXJ3 ZSCAN21 RPS6KB1 MCHR1 ZBTB37 ALG2 ASB18 SPATA6 MTCL3 CORO6 CRELD2 TP63 RC3H1 MEP1B CRPPA HSBP1 GABARAPL1 B3GALNT1 ARHGAP22 SLC8A3 CPZ KCNMB4 CBR4 KIAA0408 ALPK2 ABHD15 CLEC7A PDE1A ATP6V0A1 MYO18B SIL1 ARPP21 HMOX2 FMC1 KLHL30 BACH1 KLHDC10 MSI2 CAPN7 POGK SMKR1 SCARB2 TMEM52B KPNA6 ZNF226 ILDR2 AGAP1 PTPRE NPAS3 TAF6 ADAR MAP3K20 DYRK1B FBH1 EML6 ATXN10 CCDC171 HSPB8 ST3GAL4 NXNL1 CFAP74 TAF9 MAP2K6 IP6K3 CACNA1S SDCCAG8 ATG7 ESCO1 FNIP1 ZBTB16 TRIM4 C1orf87 CLSTN2 ALG12 SWI5 RWDD4 ZNF3 DARS2 DNM1 NFATC1 EIF4EBP2 NFIA QTRT1 BTG2 LHFPL5 SRRM4 ARMC12 ARMH1 SEMA4B SOST SLC2A2 MAPK8 HSF4 DHX16 CNOT2 EIF3I CTNNA1 TANK TIGIT ROCK2 SIDT1 CLDN15 TRAM2 CATSPERB JPH1 RGS6 LCN2 DHX40 LRRC20 NOA1 WWP1 SLC7A8 COL26A1 IRS1 RORA ZNHIT1 AZGP1 PHAX B3GNT9 IBA57 CBFB TMEM164 SLC22A17 IER3 UBE2G1 CCS USP31 IRAK2 FLRT2 SLC39A10 GABRD GUCA2A POLG2 BPTF PDE1C TBX15 ELL2 KAZN WDR26 SMURF2 NVL CFAP97D1 CPLX3 STRIP2 PHAF1

Column: Table_6.XLSX-LP_vs_MP-Unnamed_6
Genes (811): MMP25 ANKRD2 SORBS3 INO80D FHL1 DHPS NUTF2 MAP3K14 PDLIM5 FHIP1A ILKAP HJV OXSM KDM4B SNX11 MAVS CTNNA3 LRRTM3 DDR2 SMAP1 DGKA SLC16A12 HPGDS AGAP2 IKZF3 SPPL2A CDCP2 ADCY2 PANK2 ARPP21 ANKRD28 PPM1L OGDH SPATA7 SH3BP5L AK8 SMARCA5 APIP SFRP5 IGFBP7 RNF187 GADL1 PRRC1 CLASP2 PPM1G BACH1 NCAPG2 HIPK2 WASHC5 LRRC20 DEFB127 C5orf22 WNT3A NUP98 NEURL1B SLC5A9 CPNE3 OPN4 TXNIP MATN3 MORN4 BRK1 ACSS1 COPZ2 ESYT2 RAD52 TMEM150A STXBP1 CFAP157 DPEP3 FBXO31 B3GALT1 CATSPERB NFATC1 FASTKD5 PEX11B APOC4 CRLS1 SLC7A8 RORA PRICKLE1 TP63 CAD FANCL ITGB6 CYP27B1 NT5C2 PCF11 SAMD4A ZNF296 NMB SLC7A2 FAM168A ART1 MAML2 PDPR MCM8 ITPR3 CSPG4 M1AP TATDN2 CDC14A ZFYVE27 RBFOX1 GDF11 CELF2 CLIC5 CCDC90B ZBED8L ART3 CDH11 ZBTB16 WBP1 TNFAIP6 RBM39 WDR73 FILIP1L NKPD1 ZNFX1 ICE2 DNAH17 SH3D19 DRGX TRIP11 INTS6 ANK3 TRPM7 MED20 ATF6B TMEM25 UQCRFS1 VSTM5 NEU3 FPGS CDH13 MLN PPP3CC COL8A1 C10orf71 BCL2L2 NFE2L1 MCM3AP SPATA6 NPC1L1 PRKCE PBX2 TSHR RBMS1 PIAS3 SIX4 NUDT3 KCNN3 PIN4 TSNAX EPS15L1 SEPTIN2 RNF24 MAPKAP1 MCHR1 YAE1 WDR35 ENG ATOX1 EPB41L1 PPARA SNUPN PREP NOCT MOGAT3 UBE4A LIN7A AUP1 HEXIM2 CALR3 RXRG HOXB8 VRK2 FAM13A UBTD1 EML4 RMDN1 ZAR1 CCDC39 NR2F2 DDRGK1 IFT46 GSDMA SLC8A3 ARF1 CFAP97D1 PSMB10 AARS1 GTF3C4 POFUT1 MYF6 POLR2B TCF12 MYF5 BEST2 METTL6 PLCE1 COX16 DDX31 CLDN9 MRPL55 APMAP PTPN21 G3BP1 CCAR2 SHC1 TXNRD1 SPAG4 KLRG2 MPP3 CLPS SLC30A3 ORMDL2 PTPRS GBX2 CAPN7 AVPI1 PSMD3 SELENOO KIF1B ADAM9 ADAM15 AHCYL2 AVIL MYLK3 RAI1 GPSM3 ELF2 NCK1 APOC2 PALM2AKAP2 TMEM135 HDLBP KMT2E TSPAN31 FLRT2 HTR3A ERCC6 ANKRD35 MRPL53 SLC16A10 RGS6 EXTL1 BMP2K FBXW9 CENPT CNGB3 DROSHA CHD2 ORC6 TMEM164 PSKH1 GTF2A1 CCND3 PDE6A RELT DPEP2 EML6 OR2AT4 ROMO1 GATB ATAD2B SPTB CIMAP1C KIAA0408 NSMCE2 MAP3K20 SNX24 NFIA USP53 DYRK1B TACC1 PYGO2 SLC12A4 ABCC6 FBL TRAM2 USP36 RAVER2 RAB30 PHF20 ZNF513 AP5S1 EDC4 PANK1 PAQR8 UHMK1 TMED4 VSX1 ZNF394 XRRA1 PLAGL2 NEB CLDN6 OLR1 SAG USP39 CWC22 CAND1 CMSS1 SSBP3 CNBD2 CKS1B PPP1R37 NRSN2 SLC17A5 CLASRP EFS DGKD THSD8 TOM1L2 DLG2 PLEKHG3 CRPPA TOR2A C1orf115 MARCHF9 SGCD ZNF592 HOGA1 CYB5R5 TDRD3 RTKN MEX3C NOTCH4 NOA1 ZNF205 LRRC55 CRIP3 RNASEH2A EFHC1 TMEM160 H2AC25 LENEP TRIR NEDD4L SDCBP SPEF1 P2RY6 CGAS SYNJ2BP ZC3HC1 KCNB1 DCST1 PTPRQ CSF1R MBNL1 KCNG2 CLPSL2 HNF1A TSNAXIP1 PRKN TLR6 PACRG CST7 NFS1 PTPRM HOXB1 NUP54 MMP19 GDPD5 HSBP1 FKBP5 SH2D1A AGPAT1 CPNE1 CDC25B CPSF4 SUGCT HELZ DDX56 ERFE MPZL3 CRIM1 MAT2A CBR4 TANK CPSF2 UBP1 TRMT6 PAFAH2 KIF3B UBOX5 ZCCHC3 AGER ZNF692 RAB3IP CTDP1 PANX2 NUDCD3 APLNR ERCC6L TBC1D12 EEF1B2 FKBPL PHF3 COMMD9 CDC42BPA PLXNB2 SNX33 B3GAT2 FIS1 ATG16L1 SP9 ATP9A HOXB6 HERC3 SLC28A1 PSORS1C2 EBF1 ZSCAN25 TANC1 EMC3 COL5A1 TRIB3 PLCB4 ZNF318 OS9 GFPT2 DDIT4L CLPTM1 RNF150 MARK1 CCDC82 DQX1 PALD1 LDB3 SERPINE3 PRDM6 NGLY1 SRPK1 SPCS2 MAP4K3 SYNE2 SMIM35 MPV17 HCFC1R1 GSDMB SGCG DENND6B MNAT1 ZMYND11 TRABD FRYL MAPK11 C19orf44 PTRH1 HOXB9 DNAAF9 SRY SLC60A2 LZTS3 PCGF1 KDM4A TENM1 IL25 ZNF213 JUNB MYO10 WDR83OS ORMDL3 RAB22A CMKLR2 CEP83 SLC22A17 LRRC3C SKAP1 PTPRK RARB RNF212B CNBP MPLKIP ASB18 MTARC2 MAPK9 ZNF236 MLYCD PPM1J PYM1 TLR10 SLC25A13 MED24 CITED4 LEMD2 HMCES ZPBP2 UBE3C CCHCR1 MITF ATP6V1E1 HACL1 ESPNL VAMP5 PALLD MAPK12 DLK2 GALNT18 NUDT17 HTRA4 RTN4 UBE4B MOV10 PRDX2 NEDD4 SLC35G2 SEMA3C TAF1D TSFM MAL2 ATRAID SLC4A11 TAFA3 CDK13 MTUS1 CACNG4 HDIP1 SNX17 PDE5A RANBP10 LRBA GPR88 SOST KLF2 MTCL3 CNOT12 ARHGAP18 CLEC7A ZC3H4 SLC5A6 JAML EIF2B4 GAB1 BYSL VSIG1 SMO PPIC AGAP1 TNPO2 C9orf152 HOOK2 CHGB ALCAM DUSP1 FRS3 ZNF789 AK1 ZKSCAN5 HOXB3 C1orf35 IMP3 RIF1 PLOD3 MTMR7 KLF12 PLCB1 SMAD4 C2orf68 C8orf58 SETBP1 ARHGEF17 MOGS SAE1 PWWP2B TMEM209 WDR54 EFNA3 HMGXB3 RNF181 PDLIM2 KLHDC10 GABARAPL1 SH2D3C MRTFA HCK DNAJC5G DNAJC14 C2orf81 NHSL2 SREBF1 KCNMA1 GET3 PICALM RHOBTB1 EMCN TRIM7 PTCD1 FOXP1 CSF3 TRIM11 PI4K2A PLXNC1 MTARC1 HOXB5 BARHL1 TMEM52B ECHDC1 ATP9B RGMA H3-4 HOMEZ KBTBD11 HDAC10 MAN2B1 THOC6 EGFL8 SOX6 GLIS3 DPF3 COL4A6 RBMS2 AGBL1 ITPA INPP5D GLCE GGCX UCN MYH6 SLC30A2 APCDD1L DLC1 SST ATG4A CACNG1 PDZRN3 SHLD1 ARMC12 BBC3 LBX2 UAP1 GSE1 BIN3 TLR1 PDE8A BAZ2A MYO1E NDUFS1 SCARB2 VAMP8 BCL6 MAPRE2 FAM114A1 KAZN TRIM17 NFYC ATP5F1B LRIG2 LDLRAD3 FMNL1 NPAS1 COPG1 ANKRD42 SCAF8 ST3GAL3 JAK1 PDGFRL PTPN9 SEC11A GLG1 USP49 SPARC CDKAL1 KCNQ4 RNF5 RAB7A COL26A1 FANCD2OS ISY1 WWP1 CLEC2L MED17 GUCA2A RELB KCNQ5 BICDL2 ATP6V0D2 SH3BP5 WDR83 ZNHIT1 TM9SF4 ANKRD34A GPR155 GTF2E1 ITGA10 RABL3 SIX1 BRWD1 TSPAN33 STK32C PSMD10 UQCC2 CDK9 CTBP2 CNNM2 PPP1R3E SLC10A4 PER2 PRIM1 CEP295 HGD SFTPB RALA PRKG1 CTDSP2 CCS DIP2A PPT2 PBX3 SPPL3 KLHL30 NR1D2 SCRN3 CCDC142 CLSTN2 PBXIP1 PBX1 SLAIN2 SCN2B SCN4B FOXJ3 LIX1L TLX2 NARS2 AKAP13 MARVELD1 REV3L EXT1 GTF3C2 NRN1L HOXB4 RDH5 SLC16A1 MEGF10 SLC26A2 TTC14 TC2N LOXL3 ZBTB7B MRTFB NPAS3 CMTM5 CHERP DCTN1 SASH1 WNK1 SOX12 DIP2C IRAK2 NOC3L COQ8A TTC36 ZC3H14 FBLN5 SERPINH1 FARS2 MRPL37 FLAD1 CDK5RAP3 THAP11 IP6K3 METTL1 RTP2 TTC32 HTRA2 ABCC10 ZCCHC14 CAPZA1 TTC16 MTO1 EML5 PDHX RNF121 SH2D6 GJC2 FAR2 EIF4EBP2 DEFB129 PTPRF THRB TM2D2 CCDC83 CLDN15 PHLDA1 NODAL CYTH1 NFATC2 MYRFL EYA4 KLHL29 INPP5A EEF1AKMT3 DYNC1I1 ZNF655 RHOC SLC22A7 PTPRG B3GALNT1 TCF19 TNRC6A DOK1 PRICKLE4 PLEKHA2 BKGD LHFPL5 IBA57 SSMEM1 HOXB2 FCN1

Column: Table_6.XLSX-MP_vs_HP-Unnamed_6
Genes (576): BTBD10 HLA-DMB TRIM11 LPCAT3 SLC6A20 C1S DNM1 EPS8 AKAP6 PDGFB NOP16 SLC4A2 UBE3A GPCPD1 HDHD3 RORA POLE2 BTG2 ZC3HC1 SIT1 YWHAG CAVIN1 KCNN3 BRCC3 CYB5R2 EIF3I CLCN3 MSI1 HDAC1 ADAR NOTCH3 ATG14 GSE1 SPATS2L TESK1 PTPRD PPP3CC ARL1 ZBTB16 CD72 HMGCS1 TNPO2 MEF2C MCU RMDN2 KLHDC1 SAMD4A CLINT1 C12orf57 C1orf54 CLPSL2 PTPRF XPO6 NEMF IRF6 ATP9B KANSL1L SEMA5B PLAAT1 PSORS1C2 COL6A6 CCDC66 APH1A ARHGEF3 TRIM37 LRIG2 DYRK1B EFHD1 CELF2 OVCH2 CELF6 PRPF3 CRIP3 TCF19 FBXO34 ZFAND3 IWS1 HSD11B1 ZC3HAV1 FASTK TBC1D22A ZBTB38 ZNF512B KCNRG RARB ALOX5AP BRD2 NAPEPLD PDPR PPP1R12A TMEM39B KPNA6 ROCK2 PLEKHA2 PLEKHG3 ZKSCAN7 CTNNA3 FKBPL DRC11L GPD1 MAPK8 PRKN TXLNA MATCAP1 CFAP97D1 RABGAP1 GREB1 NCOA3 TRPS1 LKAAEAR1 OR51E2 PCSK5 CTDP1 EPB41L1 GLIS3 TNFSF10 BIN3 C1orf74 LRRC23 FKBP5 TRADD AGER KIAA0408 KDM4B ATG4A KBTBD11 RNF121 ADAM9 ATP6V0D2 PDGFRL PTH GPSM3 KLHDC2 E2F6 FAF2 HTR3A HMBOX1 TRIM68 BSPRY LRRTM3 GDAP1 QKI FOXP1 ADAM32 FMNL2 BCL2 B3GALNT1 SLC7A2 TCEA2 NDST1 FAM219B CES4A JPH1 PREPL ACADL B3GNT9 APOE AKAP8L MYBPC1 MTMR12 TCF12 LRRC20 RAB22A SLFN14 MARCHF3 ARMC12 RGS19 TNIK BEST2 CES3 PPCDC CLTB AARS1 ACBD5 PPP1R12B PDGFRA ADSS1 GRAMD2B STX18 PTPRQ OPRL1 RPRD2 EBF1 SMG8 C5orf15 PPM1B MYO9A SLC17A5 GPR68 ETS1 ORC4 RELB CMSS1 ICE2 UNC45B PCDH7 PHB2 GET3 COX16 TSPAN33 RAB35 NIM1K TOP2B NR2E3 TCAIM DCDC2B TARS2 MPP3 TOPAZ1 TMEM234 KCNQ4 ZNF318 ZNF296 TMCC1 GDPD1 SORBS3 PXN SLC2A2 EEF2 PHAX CBX7 MRPS21 FLI1 HIC1 FAM167B KLHDC10 SSC4D UCKL1 CPLX3 FMNL1 PIK3R4 CLASRP MITF MASP1 KIF18A ARL10 USP40 GLG1 RACGAP1 GADL1 BCL6 CMKLR2 COL11A2 KDM7A AHCYL2 ZFR2 TXNRD1 POLE3 TM2D2 PPT2 SLC25A17 NGLY1 CNTFR ABLIM2 FNDC8 STAG1 GCN1 MYH9 CLPS DLC1 AOX1 AADACL4 HS3ST5 SIVA1 PRDX2 RPLP0 NFE2L2 SLC22A7 SENP8 LIMD1 BRIP1 ZBTB20 EEF1B2 VDAC1 RGS3 COL23A1 THSD4 CYP1B1 JTB ASIC1 IQCC MBNL1 DNAJC5 TBXAS1 SULF2 WDR83OS HEXIM2 RAB13 PALM2AKAP2 ZNF445 CBFB GBX1 VSIG1 JUNB NUP98 CHI3L1 MTCL3 CA14 ENOX1 BACH1 APOC2 LIN7A ARHGEF39 MEIS1 SOST CD99 ULK3 ZNF660 WNT9A ADGRA3 SLC8A3 TRIM17 CCDC28B MYF5 SIRT4 RAB39B NODAL GREB1L ARID3C APCDD1L FNDC3B ASB10 HLA-DMA FMOD SCAMP2 SMO RPP25 SPRYD7 SDC3 HIPK2 ZMYND11 HSF4 CGAS PPFIBP2 RUSC2 SWI5 PTPN6 HOOK2 DNAH7 RNF150 AGBL1 RTP1 RPP25L DGKD FBH1 WDR83 GSG1L PRKAR2B DGLUCY RMND5A DTX2 WNT3A SRRM3 LMAN1L KCTD18 MCHR1 DPH1 PDE5A RIMS3 LSM11 SLC49A4 CNBD2 TASOR CCAR2 GPR21 RTP2 DNAI1 SGCG SPTB EIF4G2 DHPS NEDD4L COL4A6 TRAF3IP2 CIART ABHD3 MPI TRAPPC11 PSMD10 LYST CHPF2 NPAS3 CITED4 NFYC DDR2 ATXN7 GHSR SLC16A1 HTRA4 GALT TBPL2 PARP12 ELL2 EYA4 ATP13A5 RGS1 RTN4RL1 CERS5 APOC4 SMARCD1 FILIP1L TEX26 ABCC10 MYO7B TCF4 NUP210L MEDAG UTP25 PCM1 CLK4 C8orf58 HLA-DOA DAPK3 TRIM13 UBN2 ATN1 ST3GAL3 FBXL8 MED13 SMARCD3 LCK ALDH7A1 AMOT PALD1 ALAD ZSCAN20 SRPK1 METTL15 SLC39A1 NMRK2 MAN2B1 KIAA1549 IFT56 SLC3A1 KDM4A SACM1L KAZN PRR11 PRPF6 PIAS4 LIMA1 PHAF1 ARHGAP22 NOTCH4 NLE1 HSD17B7 IBA57 FBL UNC80 CHRDL1 UBE2T RNF5 REV3L PDE6A CTBP2 UTP20 SGO2 LMO7 AFAP1 INTS2 MTBP ING2 INTS9 PKM PBX2 MAP3K14 TRIR LONRF3 TMEM209 RABGAP1L TRUB2 EIF4EBP2 SLC28A1 CLPTM1 CCHCR1 ATCAY GRAMD2A EGFL8 LHFPL5 ENO2 OR51E1 STAT3 C9orf43 CREB3L4 CDH13 SOX18 SFMBT2 DENND4B RGS13 ART1 HSPB8 SEL1L NOCT CIMIP2B DHRS3 NFATC1 PPARGC1B PDZRN3 MYF6 PARP6 CSMD2 TIGIT PDLIM2 MAPRE2 NECTIN2 ECHDC1 SGMS1 EPHX3 ZNF592 RNASEH2A MYBPH ARF6 PDZD2 KCNG2 NDUFS1 SLC39A10 TRAF3IP3 ABCF2 CCL28 THSD8 SYNJ2BP KCNQ5 IL11RA SCAMP5 SRY CAND1 SSBP2 CERCAM COQ4 PRICKLE2 PPM1L LMNB1 CRTC2 C9orf152 ELF2 COG5 PUM1 STRBP RWDD4 SNTB1 EDA2R CLEC2L TOMM40 SSMEM1 ATF6B AP3B1 ZC3HAV1L CTR9 MSI2 SMG6 KLRG2 WDR31 SRRM4 MTO1 AKAP8 CERK C20orf204 AGPAT1 ZBED5 RNF44 BMAL1 COX14 ASAH1 FBXL13 PKN2 DIP2C MTUS1 INO80D SST MTMR7 ESCO1 VBP1 FBXW9 ZNF236 MAML2 ATP6V0A1

Column: Table_8.XLSX-circRNA-miRNA-mRNA-circRNA-miRNA-mRNA
Genes (21): PKP1 GSTM3 TMED1 PRAG1 MCRS1 PALM NTN4 ACSF3 LASP1 HTR4 LEF1 C3orf38 ALDH4A1 FOSB CDKN2C OLFM1 VASH1 CXXC1 LRWD1 SLA PLTP

Column: Table_8.XLSX-lncRNA-miRNA-mRNA-lncRNA-miRNA-mRNA
Genes (14): LRWD1 FOSB VASH1 OLFM1 PALM LEF1 HTR4 CDKN2C PKP1 ALDH4A1 PRAG1 MCRS1 ACSF3 CXXC1

Column: Table_8.XLSX-lncRNA-circRNA-miRNA-mRNA-Unnamed_1
Genes (7): LASP1 ACSF3 CDKN2C OLFM1 PDRG1 PRAG1 PALM

Column: Table_10.XLSX-Sheet1-The_common_differential_genes_or_proteins_with_the_same_expression_trend
Genes (10): ATP2B2 PDLIM7 CILP ENPP1 SCN4B LASP1 KIF20A HDGFL3 RNPEP DUSP29
